Gene lists read by software from the paper's tables and supplementary files (Rummagene). Names were converted to human gene symbols, whatever the organism studied; row order is not kept.

Genes (82): USE1 DGCR6L HRH4 KYNU NRP1 TARP CCR3 PLD4 ALOX12 IL13RA1 TLR7 MINDY3 STX1A TREM2 LGALSL G0S2 OLR1 BATF C1QTNF12 FBXW5 CARD9 HNMT MYOF OGN RSU1 MCM5 MPST PLA2G7 PYGM QTRT1 TUBB1 CYB5R2 SLC6A4 CCDC88B MZB1 SPDEF TRMT61A RSAD2 FADD IFITM3 MIF LMF1 ABCC4 PRXL2B LPL TCAP CCL5 RABEP2 COL18A1 CA4 SDF2L1 TGM3 PXDC1 TPM1 SERPINB6 CXCL10 IFIT1 CYP2J2 SLC16A12 DYNLT1 ZP3 PSMG4 ALPL IFIT5 THBS1 TRAPPC5 ACOD1 MX2 AMDHD2 RAB27A SUGP1 PLAC8 GGT5 CMPK2 TSPO PMF1 CPT1A STEAP4 NDUFB7 TNFRSF4 FHL1 HIP1R
Column: 12864_2016_2901_MOESM2_ESM.xlsx-Sheet1-Unnamed_1

Paper: PMC5001199
